Source: Rummagene, which extracts columns of genes from supplementary tables. Genes are given as human symbols even where the study used another organism, and not in the table's order.

Genes (7): F8 F11 F5 F3 F7 F10 F12
Column: biomimetics-10-00358.nxml-Table_3-Function_Type

Genes (6): TNPO1 IPO4 TNPO2 IPO7 IPO5 KPNB1
Column: biomimetics-10-00358.nxml-Table_4-Algorithms

Genes (10): F2 F7 F10 F3 F8 F12 F5 ATP5PF F9 F11
Column: biomimetics-10-00358.nxml-Table_5-Function; biomimetics-10-00358.nxml-Table_6-Function; biomimetics-10-00358.nxml-Table_7-Function; biomimetics-10-00358.nxml-Table_8-Function; biomimetics-10-00358.nxml-Table_9-Function

Paper: PMC12190212
